Paper: PMC4359221
Source: Rummagene, which extracts columns of genes from supplementary tables. Genes are given as human symbols even where the study used another organism, and not in the table's order.

Column: oncotarget-06-1115.nxml--Gene_Name
Caption: mutations identified included four cases of ADAM7 G302E mutation and three cases of PPP6C R30**1**  Recurrent non-synonymous mutations from the discovery cohort of 20 metastatic melanoma cell linesOnly recurrent mutations that were identified ≥ 3 times are shownBRAFADAM7NRASPCDHB8PPP6CRQCD1VWA3BZNF208
Genes (8): ADAM7 BRAF CNOT9 NRAS PCDHB8 PPP6C VWA3B ZNF208
